Paper: PMC9036134 (part 24 of 32)
Gene lists read by software from the paper's tables and supplementary files (Rummagene). Names were converted to human gene symbols, whatever the organism studied; row order is not kept.

Column: mmc7.xlsx-TableS6-Unnamed_76
Caption: We performed MEGENA on the transcriptomic data corresponding to each sex (Tables S5 and **S6**)  Table S6. Male ferrets: MEGENA network module composition, related to Figure 4
Genes (167): ACSS3, ADGRE5, AEBP1, AGA, ANK2, ANTKMT, AP1G1, APEH, ARID5A, ARRDC5, ARVCF, ATAD2B, BFSP2, BIN1, BLOC1S3, CALCRL, CAMK2G, CAMSAP3, CAMTA1, CASP12, CCDC127, CCDC149, CCM2, CD53, CENPO, CFAP119, CHURC1-FNTB, CTSS, CTU2, CYLD, CYP11A1, CYTH4, D2HGDH, DCUN1D3, DDX39A, DENND6A, DIAPH2, DIS3L, DMPK, DNAH5, DNAJB12, DPAGT1, DPH3, DRAM1, DTNBP1, ELP6, EML3, ETV6, FAM53B, FBH1, FDXACB1, FEM1C, FRS2, FSTL3, GCNT2, GNA13, GNS, HEATR4, HNRNPF, HSPH1, IL27RA, IMP3, IRGQ, ITGAM, ITPA, JCAD, KANK3, KLF6, KMT5C, KYAT3, LIN7A, LIN7B, LYN, MACIR, MCM8, MCTP2, MED29, METAP1D, MRPL58, MSANTD2, MYD88, NCOA1, NFE2L2, OCRL, OSBPL7, OSM, P3H1, PALM3, PAXIP1, PAXX, PCCB, PCGF5, PDCD1LG2, PDE4DIP, PGAP4, PGM1, PHETA2, PHF10, PIAS3, PIM1, POLDIP2, POMK, PPM1B, PRMT7, PRR7, PRSS57, PRUNE1, RAB14, RAB3A, RAB7A, RAB9A, RCN3, RHOT2, RIOX1, RNF115, RTN4, SAMD8, SGMS2, SH3BP1, SLC15A3, SLC22A15, SLC25A37, SLC25A4, SLC37A4, SMNDC1, SNX13, SOS1, SPSB3, STAM2, STAT3, STAU1, STK16, STK4, STX17, STX7, SYNJ1, TAB1, TAFA3, TBC1D1, TBC1D17, TBC1D25, TENT4B, TFEC, THAP4, THOP1, TLR2, TMEM161A, TMEM38A, TMEM43, TNK1, TOP1, TRIB1, TRIM3, TRIM44, TRIM65, TSPYL4, TXN, UBP1, VPS36, WDR53, ZBTB45, ZBTB47, ZMAT5, ZNF362, ZNF428, ZNF436, ZNF48

Column: mmc7.xlsx-TableS6-Unnamed_77
Caption: We performed MEGENA on the transcriptomic data corresponding to each sex (Tables S5 and **S6**)  Table S6. Male ferrets: MEGENA network module composition, related to Figure 4
Genes (43): ABCB10, ALG13, ATP6V1F, BICD1, C1QTNF12, CCDC69, CD7, CFAP53, CHURC1, CTDNEP1, DERL2, DICER1, EMC6, ESYT2, FAM32A, FMO4, FOXN3, GABARAP, GCC1, GLT8D1, JOSD2, KLHDC2, LAMTOR2, LTAP1, MALT1, NBAS, NDST1, NECAP2, NF2, NSMAF, POGLUT3, PRPF8, RFXAP, SCD5, SERTAD3, SH3BGRL, SPEF1, SS18, TTLL7, UBXN11, USP48, ZBTB22, ZNF532

Column: mmc7.xlsx-TableS6-Unnamed_78
Caption: We performed MEGENA on the transcriptomic data corresponding to each sex (Tables S5 and **S6**)  Table S6. Male ferrets: MEGENA network module composition, related to Figure 4
Genes (46): ADD3, ADGRG6, AHI1, ALDH1A1, AQR, ARSB, ATMIN, B3GNT4, CCDC137, CCDC141, CCDC163, CCS, CD180, CSNK1G3, CYBB, DOCK7, FCRL2, FUCA2, HAL, LAP3, LARGE1, MERTK, MSR1, MTMR6, NPEPL1, PDE8B, PGPEP1, PLCL2, PM20D2, PPA1, PTGER2, RBMS1, RPS6KA5, SLC12A2, SLC12A7, STK25, TCP11L2, TESK2, TIFAB, TIPIN, TMEM37, TMEM71, TRIO, TRPM5, ZNF18, ZRANB1

Column: mmc7.xlsx-TableS6-Unnamed_79
Caption: We performed MEGENA on the transcriptomic data corresponding to each sex (Tables S5 and **S6**)  Table S6. Male ferrets: MEGENA network module composition, related to Figure 4
Genes (112): ACD, ACTR3, ALDH4A1, AP5S1, ARHGAP33, ATF6B, ATG5, BTBD1, C5orf15, C8orf82, CAPZA1, CCDC82, CLCN6, COPS2, COQ10B, CUL7, CYRIB, DLG4, DPM1, DUSP22, DYNLT3, EHMT2, EIF2S2, EIF4ENIF1, ELAC2, EMC2, ERP44, FASN, FBRSL1, FYRD1, GNAI3, GOLPH3, GPATCH2, GPBP1, GTF2E2, HCCS, INSIG2, KCNJ11, KDM8, KIF3C, KRIT1, LONRF1, LRIF1, MIER1, MTDH, MYO1C, NACC1, NBN, NCDN, NGLY1, NIPSNAP3A, NISCH, NRDC, NUS1, ORC4, PAFAH1B1, PDCD10, PELP1, PGAM5, PIGH, PNPLA7, POLR2D, POMP, PPP2CA, PSCA, PSMD3, QTGAL, RAB18, RABL6, RAD23B, RAD9A, RALGDS, RAP1B, REPIN1, RHOF, RSRC2, SACM1L, SCAPER, SCRIB, SEC63, SIGIRR, SLC38A2, SNX10, SNX16, SPATA21, SPMAP2L, SPMIP3, SUGT1, SYMPK, SYPL1, TANK, TAX1BP1, TBC1D23, TECR, TES, TMEM8B, TOMM34, TRA2A, TRAM1, TSPAN4, UBE2D1, UNC50, USP36, WAC, WBP4, YIPF4, YTHDC1, ZNF282, ZNF319, ZNF350, ZNF394, ZNF76

Column: mmc7.xlsx-TableS6-Unnamed_81
Caption: We performed MEGENA on the transcriptomic data corresponding to each sex (Tables S5 and **S6**)  Table S6. Male ferrets: MEGENA network module composition, related to Figure 4
Genes (76): ABCA2, ABCB8, ABCF3, ACTL7A, ADNP2, ALOX12, ANKRD23, ANKRD52, ANKS6, ARMC7, ARPC3, ASF1A, ATP6V1D, BCL9L, BRF1, C21orf58, CBFA2T2, CELSR2, CLIP3, CNTROB, CPSF4, CPTP, FOXK1, GOLGA3, HAUS7, HINFP, IGFALS, IRAK1, KHSRP, KIAA0753, KLC2, MIER2, MLLT1, MLLT6, MMADHC, MYL12B, MYO19, NDUFB5, NUMA1, PAFAH1B2, PARS2, PEX10, PI4KA, PLA2G6, POGZ, PRDM15, PRELID3B, PROSER1, PROSER3, PYGO2, RAI1, RPTOR, SCAF4, SETD1A, SGSM1, SMARCD1, SMC1B, SMPD4, TANC2, TBC1D7, THOC7, TMEM175, TMEM9B, TNPO2, TOB2, TRIM68, VPS11, WDR59, ZBTB4, ZDHHC8, ZMYND11, ZMYND8, ZNF263, ZNF500, ZNF662, ZNF746

Column: mmc7.xlsx-TableS6-Unnamed_82
Caption: We performed MEGENA on the transcriptomic data corresponding to each sex (Tables S5 and **S6**)  Table S6. Male ferrets: MEGENA network module composition, related to Figure 4
Genes (168): ABHD6, ACRV1, ACVR1, ADGRL2, ADK, AKR1B1, AMACR, ANKRD6, AP3M2, ATP1B1, AVPI1, AZGP1, B4GALT4, BACE2, BTBD3, CADPS2, CAPSL, CCDC8, CD2, CD247, CD27, CD28, CD3D, CD3E, CD3G, CD4, CD5, CD8A, CD8B, CDC50B, CHTF18, CLIC6, CMA1, CNNM2, CRY1, CTSW, DAPL1, DCLRE1B, DDR1, DNAH7, DPP4, DTNB, EFS, EMP1, EMP3, ENPP5, EOMES, EPS8L3, FAM227B, FDFT1, FRMD6, FUT8, GATA3, GATM, GCNT7, GDPD5, GIT1, GNAI1, GPRC5C, GTPBP8, HMGN1, IL7R, ISLR, ITGA2, ITGAE, ITM2A, ITM2C, JAKMIP1, JAKMIP2, KCNN4, KCTD10, KLF9, LAT, LAX1, LCK, LDLR, LMNA, LPAR5, LSS, LYSMD4, MAGED2, MAMDC2, MAPRE2, MBLAC2, MCM5, METTL22, METTL27, MLLT3, MSH6, MTBP, MTHFD1L, NAGPA, NAV2, NCOR2, NDC1, NPAS2, NPHP4, NPL, NRP1, NUDT2, PAFAH1B3, PANK1, PCDHGA4, PDLIM1, PFKM, PIANP, PLAGL1, PLCL1, PLEKHA1, PNMA8A, PODN, POLE, POP5, PRDX4, PRKACB, PRKCH, PRKCQ, PROM1, RAPH1, RGCC, RNASEH2B, RPH3AL, SAP130, SETD3, SIRT5, SKAP1, SLA2, SLC16A5, SLC35F2, SMAD7, SPINDOC, SPN, SPNS1, SSBP4, STAMBPL1, STAT4, STIM2, STK39, TBX18, TCF19, THEMIS, TICRR, TIE1, TMEM120B, TMEM156, TMEM171, TMEM9, TNFRSF18, TNFRSF4, TNFSF11, TNIK, TOX, TPPP3, TRAT1, TRIM32, TSHZ3, UBE2E3, VPS4B, VWA5B2, YWHAH, ZAP70, ZDHHC7, ZNF114, ZNF449, ZNF584, ZNF667, ZNF774, ZNF821

Column: mmc7.xlsx-TableS6-Unnamed_83
Caption: We performed MEGENA on the transcriptomic data corresponding to each sex (Tables S5 and **S6**)  Table S6. Male ferrets: MEGENA network module composition, related to Figure 4
Genes (284): A1BG, ADCK5, ADGRB1, ADGRB2, ALPK2, AMZ2, AP5Z1, ARHGAP42, ARHGEF10, ARHGEF5, ARL4C, ATG14, AUTS2, AXIN2, BAIAP3, BCL11B, BCL2, BICDL1, BMP4, BMPR1A, BNIP2, C6orf47, CACNB3, CAMK4, CAND1, CCDC27, CCHCR1, CCND2, CCR7, CD40LG, CD6, CD84, CD99L2, CDK6, CEP72, CERK, CHD3, CHST2, CLIP4, CSGALNACT1, CTBS, CTSF, DBP, DCAKD, DELE1, DENND2D, DFFA, DGKA, DGKZ, DIXDC1, DNAAF9, DNAH2, DOCK6, DOK1, DTX1, DUSP4, DYNC2I1, DYNLL2, EDAR, EEIG1, EFNB1, EHMT1, EIF2AK2, ELAPOR1, ELOVL4, ENO2, ENTPD5, ESR2, EVL, F2R, FASTKD3, FBXL6, FBXO25, FKBP9, FLNB, FLT3LG, FST, GALK2, GNAL, GNB1L, GNPTG, GPR155, GPR171, GPR174, GPRASP2, GPRASP3, GPRIN3, GPSM1, GRAMD2B, GTPBP3, HR, HRH2, HS3ST3B1, HSD17B4, HSPB6, HTRA2, IKBKE, IL17RC, IL17RE, IL6ST, INPP4B, ITK, JADE2, JMJD4, JPH1, KBTBD6, KCNA2, KCNA3, KCNQ4, KIF16B, KIF7, KIFC2, KIRREL1, KLF3, KRABD3, KRABD4, LAMA3, LDLRAP1, LEF1, LIX1L, LRFN4, LRP12, MAN1C1, MANEAL, MAPKBP1, MAPT, MDK, MED15, MLLT11, MMP14, MPZL2, MROH8, MTERF2, NALF2, NCALD, NCKAP5L, NELFCD, NFIA, NOTCH3, NOXO1, NR3C2, NRXN2, NSFL1C, NSUN2, NTPCR, NUP88, NYNRIN, OSBPL6, P2RX7, PAPLN, PAQR6, PARD3, PASK, PCDHGA7, PCED1B, PDE2A, PDE4D, PDIA3, PHTF2, PIGQ, PIK3R3, PLB1, PLCG1, PLXNB1, PLXND1, PMEL, PMEPA1, PNMA6A, POMGNT1, PPCS, PPFIA4, PPP1R16B, PRDM11, PRPF40B, PRSS22, PRSS27, PRXL2B, PTK7, PTPN6, PTPRF, PTPRU, PVRIG, R3HDM1, RAB11FIP3, RANGAP1, RASEF, RBL1, RBM4B, RCAN3, RCC1L, RFC2, RGS11, RILPL1, RNF157, RPP25, RPUSD3, RYK, SACK1G, SATB1, SCG5, SCLY, SCMH1, SCN8A, SDC3, SERPINB8, SERPINE1, SESN2, SETD6, SETMAR, SFXN3, SH3RF1, SHROOM1, SIDT1, SLAMF6, SLC22A17, SLC25A23, SLC30A5, SLC39A14, SLC39A6, SLC49A4, SLC5A6, SMAD6, SMARCA2, SMYD5, SNCB, SNX11, SOCS2, SOCS5, SOX8, SPATS2L, SPOCK2, SRD5A1, STKLD1, STS, SUSD3, SYNE2, TAC1, TAF5L, TANC1, TBC1D10B, TCEA3, TCF20, TCF7, TESPA1, TEX2, TIAM1, TLE1, TLE5, TMEM123, TMEM150C, TMEM204, TMEM59L, TMEM64, TMEM65, TNFRSF25, TNXB, TOX2, TP53INP1, TRERF1, TRIM46, TRIP12, TTC34, TXK, TXNDC12, UBASH3A, UBL7, USP46, VAMP1, VANGL2, VOPP1, VPREB1, WASHC5, WIPF3, XYLT2, ZC3H12D, ZCCHC14, ZFYVE19, ZFYVE28, ZFYVE9, ZNF205, ZNF507, ZNF512B, ZNRF3, ZSCAN10

Column: mmc7.xlsx-TableS6-Unnamed_84
Caption: We performed MEGENA on the transcriptomic data corresponding to each sex (Tables S5 and **S6**)  Table S6. Male ferrets: MEGENA network module composition, related to Figure 4
Genes (116): ADA, ALDOA, AMER1, ARPC1B, ASAP3, AURKAIP1, BAD, BANP, BCKDK, BLOC1S4, C19orf38, C1GALT1C1, CAPZB, CHM, CNTNAP4, CNTRL, CORO1B, CRELD2, DDHD2, DDOST, DNASE1L1, DNTTIP1, DOLK, DYRK4, E2F4, EDRF1, EGLN2, ENO1, ERLIN1, FAM20C, FKBP2, FLOT2, FXYD5, G6PD, GBA1, GGT5, GLB1, GNE, GOLGA4, GOLGB1, GOLIM4, GRPEL2, HPS1, HSD3B7, IGSF8, ING3, KIF26A, LRRC34, LRRC75B, LYPLA2, MAP3K4, MARK4, MVD, NCLN, NDUFS2, NEK4, OGFOD3, PAX8, PDLIM7, PEDS1, PEMT, PGGT1B, PHF20, PHLDB3, PITPNA, PKM, PPP4C, PRELID1, PRICKLE3, PRR5, QTRT2, RAD1, RPP14, SCAND1, SDHC, SFPQ, SFXN5, SIRT1, SURF4, TBC1D22B, TBXA2R, TEFM, TEKT2, THUMPD1, TLK1, TMA16, TMEM179B, TMEM223, TMEM45B, TMEM54, TRIP11, TRMT6, TSPO, TTC3, TTC4, TXNRD1, VIM, WDR89, WFDC3, WIPI1, ZBTB3, ZDHHC24, ZFP14, ZFP28, ZFP82, ZKSCAN4, ZMAT1, ZNF180, ZNF3, ZNF484, ZNF550, ZNF558, ZNF620, ZNF658, ZNF846, ZSCAN21

Column: mmc7.xlsx-TableS6-Unnamed_85
Caption: We performed MEGENA on the transcriptomic data corresponding to each sex (Tables S5 and **S6**)  Table S6. Male ferrets: MEGENA network module composition, related to Figure 4
Genes (93): ABCA8, ACTL6B, ACVR1B, ADAMTS13, ALG14, ALKBH1, APP, ARMC12, ASPHD2, BCOR, CADM1, CAPS2, CARD9, CCDC88A, CCR2, CFAP74, CHD5, CPM, CRACR2B, DORIP1, ERGIC1, F13A1, FGF17, FOXJ3, GALNT3, GFOD2, GLE1, H6PD, HMGA2, HPCAL1, IER5L, IL11RA, IL1R1, IL1R2, IRS2, JDP2, KIF13A, KLHL12, LDHA, LRG1, LRMDA, MAP3K6, MAPKAPK3, MED19, MEDAG, MFN2, MRAS, MTHFD1, MUC5AC, NCF2, NCF4, NDST3, NIBAN1, NPM2, NUGGC, OTOF, PARP3, PDLIM4, PIDD1, PLOD1, POU2F3, PPIC, PPM1H, PRPF4, RBKS, RETN, RIN3, RRP1B, RSPH3, RTF1, S100A4, S100P, SACK1H, SEMA6B, SH3TC1, SLC2A9, SLC46A3, SLCO3A1, SMG6, SUCLG1, TBC1D9B, TIGD7, TNS3, TRIM13, TRMT10C, TRPM4, UAP1L1, UBOX5, UBTD1, UQCC1, VCAN, ZNF496, ZNF691

Column: mmc7.xlsx-TableS6-Unnamed_86
Caption: We performed MEGENA on the transcriptomic data corresponding to each sex (Tables S5 and **S6**)  Table S6. Male ferrets: MEGENA network module composition, related to Figure 4
Genes (22): ANKH, ATP2B4, DDX11, ERMP1, ERN1, FMO5, FSD2, HEG1, IDE, IGF2BP3, KSR1, MYO18A, MYO5A, NCR3LG1, NPTXR, PTGDR, RAD9B, SIPA1L3, SNTB2, THEM4, TRAM2, ZMIZ1

Column: mmc7.xlsx-TableS6-Unnamed_87
Caption: We performed MEGENA on the transcriptomic data corresponding to each sex (Tables S5 and **S6**)  Table S6. Male ferrets: MEGENA network module composition, related to Figure 4
Genes (303): ABCA5, ACACB, ACTR1A, ADAMTS7, ADCK1, ADCY9, ALCAM, ALKBH3, ANKAR, ANKRD13D, ANKRD65, ANTXR1, AP1B1, ARHGAP17, ARID1B, ARPC5L, ARPP21, ARSI, ASB13, ASMTL, ATP2B3, B3GNT5, B3GNT7, BCAS4, BCL11A, BCL2L13, BCL7A, BCO2, BEGAIN, BEND5, BLK, BLNK, BMP2, BTK, C14orf93, CALML6, CAMK2A, CARMIL3, CBX2, CCDC25, CCM2L, CCNK, CCR6, CD19, CD200, CD22, CD38, CD40, CD72, CD74, CD79A, CD79B, CDK9, CECR2, CELSR1, CHST3, CIITA, CLEC17A, COBLL1, COL6A3, COQ8B, CSTF2, CTDSPL, CTSH, CUTC, CUZD1, CXCR5, CYB561A3, CYB5D2, DCLRE1C, DCTD, DCTN1, DHX32, DHX35, DKK1, DNA2, DNAJA3, DNAJB6, DNAL1, DNASE1, DUSP26, DUT, EAF2, ELL3, ELOVL5, ENPP6, ENTREP3, EPO, EPS15L1, ERCC2, FAM167A, FAM219B, FAM3A, FAM43A, FAM53A, FBLN5, FCMR, FCRL1, FCRL5, FCRLA, FGD2, FKBP7, FLAD1, FNDC5, FZD2, GAB1, GALK1, GALNS, GLIPR1L2, GPC2, GPN2, GRB7, GRK3, GSAP, GTF2F2, HAAO, HDDC2, HEYL, HIP1R, HLA-DMA, HLA-DOB, HLA-DRA, HVCN1, ICA1, IDNK, IFITM5, IFT140, IL21R, IMPA2, INKA1, IPO13, IRAG2, IRF8, JADE3, JUP, KANK1, KASH5, KCNH3, KCNQ5, KCTD1, KIF12, KLHL14, KLHL20, KLHL3, LHX3, LIG3, LIMD1, LOXL3, LRCH1, LSR, LTBP1, MAB21L1, MAGEH1, MAPK8IP2, MARVELD2, MBD4, MCCC1, MCF2L2, MDC1, MEAK7, MKS1, MMP11, MOAP1, MON1A, MPPED2, MRGPRF, MRPL34, MS4A1, MSANTD4, MTM1, MTPAP, MYB, MYL4, MYO10, MYO1E, NAGA, NAPSA, NCOA5, NEIL1, NEK8, NFE2L3, NIBAN3, NKPD1, NKRF, NOPCHAP1, NOXA1, NR2F6, NXPH3, OGG1, OTOG, PACC1, PACRGL, PAK4, PAM, PAX5, PBK, PBXIP1, PCGF2, PEA15, PGAP6, PGF, PISD, PITPNM1, PLCG2, PLD4, PLEKHA2, POLR1E, PORCN, POU2AF1, POU2F2, PPARA, PPEF2, PPP1R1B, PROX1, PRR30, PRSS12, PXDN, PYM1, RAB4A, RAD51B, RAG1, RAG2, RAPGEF1, RAPGEFL1, RASD1, RASSF1, RASSF9, RECK, RETREG2, RHOBTB2, RNF122, RNF215, RPH3A, RRH, RRP8, SCIMP, SDC4, SELENBP1, SELENOW, SEMA4C, SFRP5, SH2D6, SH3BP5, SHD, SHMT2, SLC15A2, SLC22A3, SLC25A25, SLC38A11, SLC45A3, SLC68A1, SLX4, SMURF1, SOX5, SPATA24, SPOP, ST14, STAP1, SULF2, SWAP70, SYN2, SYVN1, TARS3, TCF3, TEF, TERT, TGIF1, TMEM120A, TMEM132A, TMEM255B, TMEM278, TMPRSS6, TMTC2, TNFRSF21, TNFSF4, TOP3B, TP53I3, TP73, TRAPPC6A, TRIM45, TRIM62, TSACC, TSPOAP1, TUBB3, TXNDC16, UQCC2, USP2, UST, UTP6, VAV2, VPS18, VPS52, VWA1, WDFY4, ZBTB24, ZBTB5, ZDHHC14, ZNF133, ZNF318, ZNF385C, ZNF502, ZNF592, ZNF70

Column: mmc7.xlsx-TableS6-Unnamed_88
Caption: We performed MEGENA on the transcriptomic data corresponding to each sex (Tables S5 and **S6**)  Table S6. Male ferrets: MEGENA network module composition, related to Figure 4
Genes (43): ADCYAP1R1, ADGRG5, ALOX15, ATP6V1G3, CAMK1, CCDC86, CCR3, CDK5R1, COQ8A, CRTAM, CTSG, CYP2B6, CYSLTR1, CYTH3, DHRS7, DHRS9, EPN2, EPX, FAAH, FCRL3, GALNT7, GTF2E1, HRH4, IL5RA, INPP5B, KAZN, KCNK13, LRRC3, MPO, PAFAH2, PCSK7, PLEKHA6, PRG2, PSRC1, PTDSS1, PVR, RAB44, SARDH, STX3, SYNGR1, TESC, TGM2, ZNF879

Column: mmc7.xlsx-TableS6-Unnamed_89
Caption: We performed MEGENA on the transcriptomic data corresponding to each sex (Tables S5 and **S6**)  Table S6. Male ferrets: MEGENA network module composition, related to Figure 4
Genes (81): ABL1, ACSL6, ADGRA3, ADGRG1, AFAP1L2, AGFG2, AMOT, APOE, BAMBI, BCAS1, BCAT1, C7, CCDC102A, CCL5, CD80, CDON, CFAP54, CHCT1, CLDN5, CLDND2, CLSTN3, COL1A1, COL1A2, COL3A1, CUX2, DCSTAMP, DKKL1, DNAH3, DOK4, DRC1, DSP, FASLG, FSCN1, FXYD2, GNLY, GPR55, GRPR, GZMA, GZMB, GZMH, GZMK, HAVCR2, HSPG2, HTRA1, IL2RB, INHBB, ITPRIPL1, KCNMA1, KLRD1, KLRF1, MFGE8, NCR1, NCR2, NKG7, NOS2, NYAP1, PBX3, PKHD1L1, PODNL1, PRF1, PTPN4, RAB19, RAPGEF3, SAMD3, SDK2, SEPTIN12, SFTPB, SH2D2A, SIGLECL1, SLAMF7, SPARC, SPNS2, SPRY2, SYTL2, TACR1, TBKBP1, TBX21, THSD7B, TIGIT, UAP1, XBP1

Column: mmc7.xlsx-TableS6-Unnamed_91
Caption: We performed MEGENA on the transcriptomic data corresponding to each sex (Tables S5 and **S6**)  Table S6. Male ferrets: MEGENA network module composition, related to Figure 4
Genes (62): ABCG2, AGRN, AIDA, ANAPC5, AP1AR, CCDC12, CCDC18, CD34, CEPT1, CSNK1E, CSNK1G2, CTR9, CYP27B1, DECR1, DOP1B, EHBP1, ELP3, ERBB3, FAM78A, GPT2, HDAC6, HOMER1, MDM2, METTL1, MTMR7, MYL10, NEU1, NFX1, NHSL3, OTUD4, PER1, PNPT1, PPM1F, PTDSS2, PTPMT1, PTRH1, RAD50, RBMX, RCHY1, RETSAT, RFX5, RHBDF1, RNPEPL1, RRM2B, RUNX1T1, SEMA4D, SREK1, SUOX, TATDN3, TCF4, TENM3, TLR7, TMT1A, TPST2, TRMO, TSR1, UBE4B, USP42, UVRAG, VEGFB, ZBTB10, ZBTB9

Column: mmc7.xlsx-TableS6-Unnamed_92
Caption: We performed MEGENA on the transcriptomic data corresponding to each sex (Tables S5 and **S6**)  Table S6. Male ferrets: MEGENA network module composition, related to Figure 4
Genes (41): AHSA1, ALDH7A1, AMOTL2, ARHGAP32, ARHGAP6, C4orf33, CD83, CORO6, CREB3L4, CXCL8, DENND5B, EML6, FAM234B, FAM8A1, FYCO1, IVNS1ABP, KLHL6, LAMP3, LDAH, LGALS12, MAP2K1, MARCHF9, MRPL54, MVB12B, NEURL3, PLAC8, RSPH1, SCML2, SETDB2, SINHCAF, SLC37A3, SMAD3, SMU1, TET1, TGIF2, TMEM106C, TMIGD2, TNFRSF12A, TNFRSF13C, VEGFA, WDR77

Column: mmc7.xlsx-TableS6-Unnamed_93
Caption: We performed MEGENA on the transcriptomic data corresponding to each sex (Tables S5 and **S6**)  Table S6. Male ferrets: MEGENA network module composition, related to Figure 4
Genes (29): AHCYL2, CCNE1, CLIC5, CRYBG3, DDX59, DEF6, DNPEP, ENPP4, GPD2, HSPBAP1, IRS1, KARS1, LTA4H, METTL4, ORC6, PPIH, PTPN11, RASAL3, RGMB, RHBDD1, SCN2B, SDHAF4, SIRAL1, SPAST, TM7SF3, VPS35, ZFAND4, ZFYVE21, ZNF75A

Column: mmc7.xlsx-TableS6-Unnamed_94
Caption: We performed MEGENA on the transcriptomic data corresponding to each sex (Tables S5 and **S6**)  Table S6. Male ferrets: MEGENA network module composition, related to Figure 4
Genes (23): ADHFE1, C16orf46, CHP1, ELP2, GALNT6, GPD1, GTF2H3, HEATR1, INTS6L, ISG20L2, MLF2, NSL1, PDE7A, PGBD2, PPM1K, SLC25A30, SP140, TCTN2, TMEM17, TMEM205, TRAF5, TSPYL2, XPNPEP3

Column: mmc7.xlsx-TableS6-Unnamed_95
Caption: We performed MEGENA on the transcriptomic data corresponding to each sex (Tables S5 and **S6**)  Table S6. Male ferrets: MEGENA network module composition, related to Figure 4
Genes (71): ACTR3C, ADAMTS1, ADPRS, APH1A, ARHGEF26, ARHGEF4, ARMCX6, ATP6V1A, BRF2, CAVIN1, CCDC51, CCDC92, CEP68, CHMP6, CIAO1, DKC1, EDARADD, FABP4, FANCG, FNIP2, FZD4, GRIK5, GTPBP4, HSD11B1L, HSD17B12, INCA1, ITGB4, MEPCE, MMD, MMP7, MMS19, MTHFSD, NOL6, NOP2, NOP56, ORAI1, OSGEP, PCED1A, PJA1, PNPLA4, PNPO, POLR3D, PPRC1, PRRT1, PRXL2C, PSD, PUS7, RHOH, RSAD1, SCML4, SEPTIN6, SKIC2, SPTBN4, TBCC, TELO2, TIPRL, TM7SF2, TMX1, TNFSF8, TOE1, TPM2, TRMT1, TRMT2B, UBE3D, VIPR1, WDCP, ZC3H7B, ZMYM3, ZNF239, ZNF582, ZNF786

Column: mmc7.xlsx-TableS6-Unnamed_96
Caption: We performed MEGENA on the transcriptomic data corresponding to each sex (Tables S5 and **S6**)  Table S6. Male ferrets: MEGENA network module composition, related to Figure 4
Genes (32): ABHD12, AKAP14, AP1S1, ARMH1, AS3MT, BAG2, BRD8, CAPRIN2, CCDC175, CDH3, CENATAC, COX18, DDX25, FIRRM, GALM, HNRNPH1, KIF5A, LUC7L, MDM4, MSS51, PABIR2, PNN, PSMC3IP, RPS6KB1, SEC31B, SFXN2, SLC10A1, SRSF5, TADA1, TRIT1, ZFP69B, ZNF84

Column: mmc7.xlsx-TableS6-Unnamed_97
Caption: We performed MEGENA on the transcriptomic data corresponding to each sex (Tables S5 and **S6**)  Table S6. Male ferrets: MEGENA network module composition, related to Figure 4
Genes (27): ATPAF2, BTAF1, DCTPP1, DOCK11, DPH7, FAABTP, FOXP1, GLS, HIVEP2, LRRC40, MAML2, NCMAP, NDUFV3, NEK7, NUAK1, NUDT8, PTPRM, RGS17, RNF2, SLC30A4, TASOR2, TGFBR2, UBE2G1, UBL4A, UNC13B, ZP1, ZZZ3

Column: mmc7.xlsx-TableS6-Unnamed_98
Caption: We performed MEGENA on the transcriptomic data corresponding to each sex (Tables S5 and **S6**)  Table S6. Male ferrets: MEGENA network module composition, related to Figure 4
Genes (12): CCDC106, CD2AP, ERCC6L2, KPNA5, N4BP2, PCYT2, RBM41, REV3L, SPPL2A, TAF4B, TGS1, ZMYM2

Column: mmc7.xlsx-TableS6-Unnamed_99
Caption: We performed MEGENA on the transcriptomic data corresponding to each sex (Tables S5 and **S6**)  Table S6. Male ferrets: MEGENA network module composition, related to Figure 4
Genes (22): ATG10, ATP5PB, ATXN2L, CRTC1, ENY2, FASTKD1, FBXO24, IDUA, KBTBD3, LZTR1, MRNIP, NPC1, PIGO, PIGS, PPP1R3E, PRKAB2, SPATA31F1, SRSF1, SUGP2, SZT2, TMED9, USP40

Column: mmc7.xlsx-TableS6-Unnamed_100
Caption: We performed MEGENA on the transcriptomic data corresponding to each sex (Tables S5 and **S6**)  Table S6. Male ferrets: MEGENA network module composition, related to Figure 4
Genes (28): CARD10, CDH2, CPA3, CREB3L1, CTSK, ENPP3, EPAS1, FCER1A, GATA2, GPR34, GPR82, HPGD, LRP2, MME, MMP1, MMP9, MS4A2, NRAP, NTNG2, PAPSS2, PLAU, PRR19, PTGER3, RHEX, SLC18A2, SLC30A2, SUCNR1, ZNF521

Column: mmc7.xlsx-TableS6-Unnamed_101
Caption: We performed MEGENA on the transcriptomic data corresponding to each sex (Tables S5 and **S6**)  Table S6. Male ferrets: MEGENA network module composition, related to Figure 4
Genes (132): ABHD13, ACADVL, ACAT2, ADH4, ALG2, ALMS1, ANXA13, ARHGEF15, ARL1, ARL6IP4, ATP5F1A, ATP5MC1, ATP5MC3, ATP5ME, AVEN, BET1, BOLA3, C1QBP, CATSPER3, CCDC124, CD2BP2, CDKN2C, CENPM, CHCHD3, CHGB, COQ7, COX5A, CTBP1, CYB5R5, DCPS, DERA, DYM, EIF3M, EIF4A1, ERH, ETFB, EXOSC4, FNDC1, FOSL1, GDI2, GEMIN8, GRHPR, GSTO1, HNRNPA3, HNRNPAB, HYPK, IDH2, IL3RA, ITGB1BP1, KDELR1, KGD4, KMT2E, LARP1B, LPL, LYPLAL1, MCUB, MDH1, MGST2, MICOS10, MICOS13, MNAT1, MRPL13, MRPL35, MRPL43, MRPL51, MRRF, MTCH2, NDUFA10, NDUFA12, NDUFB10, NDUFS4, NDUFV1, NUDT5, PEPD, PHB1, PIP4K2A, PLAA, PMM1, PMVK, POLR2F, POLR2G, PPIB, PPM1G, PRDX1, PSMA4, PSMA7, PSMD5, PSMD6, RAN, RCOR3, RFC3, RIDA, RPN1, RUVBL1, RWDD2A, SCCPDH, SCO1, SDCCAG8, SDF2L1, SEC13, SERPINF1, SIGMAR1, SIL1, SLC25A3, SLC2A4RG, SLC39A11, SLC41A3, SMAP1, SND1, SNRNP200, SNRPB, SNRPC, SNRPF, SPEN, SRP14, SSC5D, STN1, SUMF1, TMEM237, TOMM22, TUBA1A, UBAC2, UCHL3, UFD1, UFM1, VCP, YWHAQ, ZNF213, ZNF234, ZNF264, ZNF384, ZNF740

Column: mmc7.xlsx-TableS6-Unnamed_102
Caption: We performed MEGENA on the transcriptomic data corresponding to each sex (Tables S5 and **S6**)  Table S6. Male ferrets: MEGENA network module composition, related to Figure 4
Genes (69): ACO1, ADORA2B, ATAD2, ATAD5, AUNIP, BCAR3, CCDC34, CDCA4, CENPI, CENPT, CENPV, CHAF1A, CHAF1B, CHEK1, CHST7, CIP2A, CKAP2, CMTM3, CXCR3, DSN1, ENPP2, FANCI, FBXO5, FEN1, FHL2, FOXP3, GINS3, GINS4, GPSM2, HASPIN, HJURP, ICOS, INCENP, KIF20A, KNL1, KNSTRN, LIG1, LMAN1, MAF, MCM3, MCM6, MIS18A, MTHFD2, MVK, N4BP3, NCAPD2, NDUFAB1, NRROS, ORC1, PCNA, PLK4, PRDX3, PSMC1, PSMD1, PSMD14, PTPN7, RFC5, RHNO1, RPN2, S1PR2, SACK1D, SH2D1A, SHMT1, SIVA1, SPC25, STMN1, TTK, TUBB, ZNF367

Column: mmc7.xlsx-TableS6-Unnamed_103
Caption: We performed MEGENA on the transcriptomic data corresponding to each sex (Tables S5 and **S6**)  Table S6. Male ferrets: MEGENA network module composition, related to Figure 4
Genes (36): ABRACL, ATP9B, BCAP29, BCL2L12, BORCS8, BRD1, CBFB, CCDC97, CCNYL1, COPB1, DAZAP1, DYNC1I2, KMT2B, MAP4K2, MIX23, NAXD, NDOR1, PCNX3, PHF2, PHKG2, PHRF1, PIGK, PPIL2, PPP2R5B, RANBP3, RECQL5, REXO1, SCAF1, SEC16A, SF3A2, SFSWAP, SMG5, STARD3NL, TSC2, ZC3H10, ZC3H18

Column: mmc7.xlsx-TableS6-Unnamed_104
Caption: We performed MEGENA on the transcriptomic data corresponding to each sex (Tables S5 and **S6**)  Table S6. Male ferrets: MEGENA network module composition, related to Figure 4
Genes (78): ACER3, ACVRL1, ADA2, ADAP2, AIFM2, ARHGEF10L, ARSD, BCL2L11, BRSK1, CAMSAP2, CD244, CD44, CEBPA, CFP, CHN2, CSF1R, CYFIP1, DGLUCY, DNAJC1, DOCK1, EMILIN2, EPS8, EZH2, FILIP1L, FLVCR2, FOS, FOSB, GZF1, HFE, IL10RA, KLF4, LIMCH1, LTC4S, MAPK11, MBOAT1, MGAT3, MGAT5B, MID2, MITF, MPEG1, MTHFR, MYOF, NAAA, NCEH1, NLRP3, NOD1, NRP2, NT5DC1, OLFM1, P2RY6, PDE8A, PDGFB, PLA1A, PNKD, PPARGC1B, RASSF4, RHBDL2, RRBP1, SAP30, SEC22C, SERAC1, SESTD1, SHTN1, SLC1A5, SLC6A12, SPINT1, SRGAP3, TBC1D30, THBD, TM6SF1, TMEM150B, TMEM255A, TNFSF13, UBTD2, UEVLD, VLDLR, XG, ZNF197

Column: mmc7.xlsx-TableS6-Unnamed_105
Caption: We performed MEGENA on the transcriptomic data corresponding to each sex (Tables S5 and **S6**)  Table S6. Male ferrets: MEGENA network module composition, related to Figure 4
Genes (37): ADGRE2, ARHGAP22, ARHGAP31, BMP1, CCDC28B, CD93, CLDN1, CMBL, CREB3L2, DAPK1, DEPTOR, DUSP3, DUSP6, FGF10, GUSB, HNMT, HOMER3, HPS4, IDH1, ILDR2, KLHL18, L3HYPDH, LRP1, MGST1, OSBPL1A, PAPSS1, PLBD1, PXDC1, RCAN1, SGSH, SLC26A11, SLC7A7, STAB1, TGFBI, TPST1, XPNPEP2, ZCCHC24

Column: mmc7.xlsx-TableS6-Unnamed_106
Caption: We performed MEGENA on the transcriptomic data corresponding to each sex (Tables S5 and **S6**)  Table S6. Male ferrets: MEGENA network module composition, related to Figure 4
Genes (54): ACTMAP, ASF1B, BUB1B, C6orf132, CAMKMT, CCNA2, CCNB3, CCNF, CDC20, CDCA2, CDCA8, CENPK, CENPN, CEP55, CLSPN, DCK, DEPDC1, DTL, ECT2, EME1, ERCC6L, ESPL1, GINS1, HMMR, KHDRBS3, KIF11, KIF14, KIF15, KIF2C, KIFC1, MAD2L1, MASTL, MCM2, MCM4, NCAPG2, NCAPH, NEIL3, NEK2, NUF2, PARPBP, POLD3, PRC1, RACGAP1, RDM1, RECQL4, RRM2, SERPIND1, SHQ1, SLC35B1, SPC24, TOP2A, TPX2, UHRF1, ZWINT

Column: mmc7.xlsx-TableS6-Unnamed_107
Caption: We performed MEGENA on the transcriptomic data corresponding to each sex (Tables S5 and **S6**)  Table S6. Male ferrets: MEGENA network module composition, related to Figure 4
Genes (141): ACRBP, AFF4, AKAP10, ANKIB1, ARHGAP12, ARID2, ARID4B, ARK2N, ARL5B, ASXL2, ATG2B, ATP10D, BICRAL, BRAF, BRWD3, CCDC22, CCNT1, CCNT2, CDK12, CDK5, CDT1, CEP85L, CNKSR1, CNOT1, CNOT6L, CPT1B, CSNK2B, CYB5B, DCAF1, DCP1A, DDX3X, DDX41, DDX6, DHTKD1, DR1, DUSP16, EID2B, EIF4E2, EIF5A2, EMD, ERO1B, EZH1, FAM76B, GARRE1, GEN1, GET3, GLG1, GOLGA1, GOT1L1, GPCPD1, HECTD1, HELB, HYCC2, ITSN2, KBTBD4, KDM3B, KIAA0232, KIDINS220, KLHL24, KPNA6, KRTCAP2, LYSMD3, MACROH2A1, MAP1B, MED13, MED23, MPP1, MRPL55, MSL2, MTMR9, MYCBPAP, MYSM1, NAA10, NAPG, NCOA3, NELFE, NSMCE1, NUDT17, OGT, OTUB1, PAN3, PAQR3, PDPK1, PHIP, PKD2L2, PQBP1, PREPL, PSMC5, PTBP3, RAB5B, RANBP17, RASA1, RBBP9, RBL2, RC3H1, RFXANK, RNF38, RNPC3, RPRD1A, RPRD2, RSBN1L, RSF1, SAP18, SF3B1, SF3B4, SLC24A1, SLC25A40, SLC25A5, SLC50A1, SMAD4, SMURF2, SNX17, SON, STX8, TAOK1, TARDBP, TIPARP, TMEM97, TMPRSS9, TMX4, TNKS, TPPP, TRAPPC2L, TRIM23, TSLIG2, TSTD2, UBR1, UGGT1, WDR48, WNK1, XRN1, YIPF6, ZBTB33, ZC3H11A, ZDHHC13, ZFC3H1, ZNF148, ZNF200, ZNF518B, ZNF699, ZSCAN29

Column: mmc7.xlsx-TableS6-Unnamed_108
Caption: We performed MEGENA on the transcriptomic data corresponding to each sex (Tables S5 and **S6**)  Table S6. Male ferrets: MEGENA network module composition, related to Figure 4
Genes (43): ANKRD40, AP4E1, ATP2B1, ATXN1L, C2orf68, CHD4, CLCN5, ENTPD7, EXTL3, FEM1B, FHIP2A, FNBP1, GABPB2, GAS2L3, GTF2A1, IKZF2, IMPACT, KCTD20, KIF13B, KLHDC10, LNPEP, MINDY3, NCBP3, NIN, NSD1, OSBPL8, PTAR1, RFC1, RO60, SLC23A2, SLC25A36, SMAD5, SP4, SPAG9, STRN, TBL1XR1, TMEM41B, TNKS2, UHMK1, USP24, USP6NL, ZBED6, ZNF445

Column: mmc7.xlsx-TableS6-Unnamed_109
Caption: We performed MEGENA on the transcriptomic data corresponding to each sex (Tables S5 and **S6**)  Table S6. Male ferrets: MEGENA network module composition, related to Figure 4
Genes (62): ATF7, ATG16L1, BIRC6, C1orf35, C7orf25, CHCHD2, CHCHD5, CHD2, CHD8, COX5B, DCAF7, DISP2, DTX4, FBXO21, FKTN, GFPT1, HECTD4, HERC2, HMBOX1, HMGXB3, HTT, HUWE1, JMY, JPH3, KMT2A, LRIG2, MACF1, NBEAL1, NDUFA6, NDUFB11, NIF3L1, PEAK1, PFDN2, PHAF1, PPP1R12B, PSMB7, PSMC2, PTPRB, PUS10, RBSN, RFX7, SCN5A, SETD7, SLF2, SMC1A, SRA1, THAP9, TRIM35, TRRAP, TSC1, UBE2D3, UFC1, VWA7, WDR47, WDR83OS, WNK3, XRCC4, ZBTB21, ZBTB38, ZBTB40, ZNF398, ZNF623

Column: mmc7.xlsx-TableS6-Unnamed_110
Caption: We performed MEGENA on the transcriptomic data corresponding to each sex (Tables S5 and **S6**)  Table S6. Male ferrets: MEGENA network module composition, related to Figure 4
Genes (25): ABCF1, AGO3, AP2S1, BBX, C6orf89, CDK13, CNOT6, ELK4, EMC8, HAS3, KLHL9, KNOP1, MBNL3, MGA, MRPL28, MYCBP2, PHF6, PSME3, REL, SLC35D4, USP53, VPS13B, ZNF248, ZNF281, ZNF800

Column: mmc7.xlsx-TableS6-Unnamed_111
Caption: We performed MEGENA on the transcriptomic data corresponding to each sex (Tables S5 and **S6**)  Table S6. Male ferrets: MEGENA network module composition, related to Figure 4
Genes (28): ACBD5, ARFGEF2, CHD9, CLOCK, DDI2, DENND4C, DOCK9, EEF2K, EML4, ERCC4, EXOC6B, HDAC9, MBTD1, MIB1, PARG, PIKFYVE, RPGRIP1L, SACS, SHPRH, SKIC3, SLC16A1, SOCS7, TMEM131, TMEM203, ZBTB25, ZFYVE26, ZNF106, ZNHIT1

Column: mmc7.xlsx-TableS6-Unnamed_112
Caption: We performed MEGENA on the transcriptomic data corresponding to each sex (Tables S5 and **S6**)  Table S6. Male ferrets: MEGENA network module composition, related to Figure 4
Genes (10): APEX2, DPM2, HSBP1, MRPL52, NEDD8, PSMD11, PSMD2, SRP68, TRAPPC1, VPS25

Column: mmc7.xlsx-TableS6-Unnamed_113
Caption: We performed MEGENA on the transcriptomic data corresponding to each sex (Tables S5 and **S6**)  Table S6. Male ferrets: MEGENA network module composition, related to Figure 4
Genes (15): ADAM11, BLTP3A, CARD6, CD164, CLIC4, CNTN4, GCLC, MBNL1, MBNL2, NCOA7, PIH1D1, RASAL2, SLC4A8, TP53I11, TTYH1
